Source: Rummagene, which extracts columns of genes from supplementary tables. Genes are given as human symbols even where the study used another organism, and not in the table's order.

Genes (20): ACTB PDE1C ABCC4 TMEM177 PHYHD1 UBD DAB1 PSMC3 POP1 PRSS50 NPHS1 EIF3K EIF3A NAA20 LAMA1 ADGRV1 COA5 CTR9 MAPK8IP3 SLC9B2
Column: pone.0131925.s003.xlsx-Sanger_validation-GENE
Caption: a DNA pool obtained merging equimolar quantity of DNA extracted from Peppe and Pippo (**S1 Table**)  Donkey genome regions sequenced by Sanger sequencing to validate identified single nucleotide polymorphisms.Primers used for Sanger sequencing and coordinates of the sequenced regions reported in the corresponding positions of the EquCab2.0 horse genome version.(XLSX)  Click here for additional data file

Paper: PMC4495037
